Paper: PMC5484972
Gene lists read by software from the paper's tables and supplementary files (Rummagene). Names were converted to human gene symbols, whatever the organism studied; row order is not kept.

Column: main.nxml--Gene
Caption: acinar lung development. The three transcription factors identified by ChIP-Seq analysis are presented in **Table 6**  Genes identified in the ChIP-Seq enrichment analysis and differentially expressed in CD140+ cells1700016K19RIKACAA2ACO2ACTN4ADD1ADIPOR1AHCYL1AKAP12ANO6AP2B1ARF4ARHGAP1ARHGDIAARL8BASAH1ATL3ATP1A1ATP1B3ATP2A2ATP6AP1ATP6V0D1ATP6V0EATP6V1ABAG1BAG6BCAP31BRD7CALM1CAPNS1CASTCCDC47CCNDBP1CCNT1CD164CD47CHMP2ACHTOPCIR1CLIP1CLN5COPACOPECOPG1CR1LCRIPTCSNK1G2CTDSP2CTNNB1CTSACTSBCTSDCUTADAPDAZAP2DCTN4DCTN6DDOSTDEGS1DHRS1DNAJA1DNAJB11DPP8EGLN1EIF4EBP2EIF4ENIF1ELK4ELOVL5EMC3EMC4EMC7EP300ERGIC3ERP29ESYT1ETFAFADS1FAM114A1FBXO22GANABGM13363GM6644GOLGA4GORASP2GRNH2-K1HADHAHADHBHAX1HDLBPHECTD1HIAT1HIPK1HNRNPUL2HSP90B1IFITM2IFT20IQGAP1IRF2BP2ITFG1JAGN1KCMF1KDELR2KIF1BKLF6KMT2ELAMP1LAMTOR5LGALS9LIMA1LIMS1LMAN1MAPK3MAT2AMAXMEF2AMLF2MYL12ANBR1NCOA4NCSTNNDFIP1NFE2L1NFIXNISCHPDIA4PDZD11PHLDA1PLXNB2PPP2R1APPT1PSMC5PTPRSRAB1RAB7RAB9RANBP9RAP2ARCN1REEP5RHOBRNH1RTN3S100A11SAR1ASAR1BSEC. 31ASEC. 61A1SEC. 63SERINC1SIRT2SMDT1SNAPINSRPRSTAU1STT3ASTT3BSTX4ASTX5ASUPT6SWI5TAGLN2TAOK1TCF25TECRTLN1TM9SF2TMBIM6TMED10TMED2TMOD3TOR1AIP2TRAPPC6BTRP53BP2TUBB4BTXNDC5UBR5UBXN4UGP2USP16USP8VGLL4VPS25VPS28YWHAGZFP106ZMIZ1ZYX
Genes (45): ADAMTS1, ALDH2, ATF3, BHLHE40, BTG2, CCDC3, CCNL1, CDKN1A, EDNRB, EEF1A1, EIF3E, ELN, ENPP2, FAU, FMO2, GLUL, HES1, HHIP, HSPB1, IER3, IFRD1, IGF2, ITGAV, JUNB, KLF9, LARS2, LOX, MAFF, MMP2, MYC, NDRG2, ODC1, PENK, PLAGL1, PROS1, PTN, RGS2, SKIL, SLC2A1, SOCS3, SPRED1, TGFBR3, THBS1, TRIB1, ZFP36

Column: main.nxml--Gene_TF
Genes (23): CTCF, CUX1, ELK3, ELK4, FOSB, FOXF2, FOXN3, HBP1, ID3, JUNB, KLF3, KLF4, KLF6, KLF7, MAX, MEF2A, NFE2L1, NFIA, NFIX, RUNX3, SMARCC2, SP1, YBX1

Column: main.nxml--CTCF_NRSF
Genes (141): ACTN1, ACTR2, ANXA6, AP3B1, API5, ARPC1B, ARPC2, ARPC5, ATP5F1C, BCLAF1, CALM2, CALM3, CANX, CAPRIN1, CAPZA1, CAPZA2, CAPZB, CCNY, CDC42, CFL1, CHD4, CKAP4, COMMD3, COPS5, CORO1C, CSNK1A1, CUL3, CYC1, DDX39B, DENND5A, DHX9, EID1, EIF3C, EIF3D, EIF4G2, EIF5B, ERH, EWSR1, FBXO11, FKBP1A, FLNA, FUS, GDI2, GHR, GLUD1, GNB1, H3-3A, HMGB3, HMOX2, HNRNPA0, HNRNPA2B1, HNRNPDL, HPRT1, HTATSF1, ID3, IK, ILF3, IVNS1ABP, KANSL1, KHDRBS1, KLF3, KPNB1, LEO1, LRRC59, LSM14A, MBD2, MFSD1, MSL1, MYH9, NCBP2, NDUFA12, NEDD4, NUP62, P4HB, PABPC1, PAICS, PCBP1, PCBP2, PFN1, PNRC2, POLR2A, PPP1CC, PPP1R12A, PPP3R1, PRELID1, PRKAR1A, PRP4K, PRPF40A, PRRC2A, PSMD11, PSMD12, PSMD6, PTBP1, PTP4A2, PTPN12, QKI, RAB10, RAB14, RAB6A, RAC1, RNF187, RNF7, SCAF11, SENP6, SH3BGRL3, SH3GLB1, SLTM, SMC6, SRP72, SRRM1, SRSF2, SRSF3, SRSF5, SSR3, STAG1, STMN1, STX12, TAB2, TBL1X, TCF12, TFG, THRAP3, TMED9, TMEM123, TMEM131, TMEM234, TMPO, TOP2B, TRIP12, TTC3, TUBA1A, TUBB, VAMP3, VDAC2, WDR1, XRN2, YTHDC1, YWHAE, YWHAH, YWHAQ, ZCRB1

Column: main.nxml--NRSF
Genes (66): ANAPC5, AP2M1, ATP5F1B, BRD2, CALD1, CALU, CBX3, CDK11B, CFDP1, CNN3, CXCL12, DDX1, DDX3X, DHX15, DLD, EIF5, FKBP10, FOXF2, FSTL1, FZD1, GSK3B, GTF2A2, GTF3C6, HDAC2, HNRNPH1, IDH3B, IMMT, ITSN2, KTN1, LGALS1, MDH2, NARS1, NCOR1, NDUFA10, NRBP1, NRDC, NSMCE2, NXF1, PCNP, POMP, PPP4R2, PRCP, PRDX2, PSMB5, RCN2, REST, RHOA, RNF4, RTN4, SDCBP, SETD5, SLC25A3, SND1, SNRNP200, SNRNP70, STRAP, TAF13, TOMM22, TP53, TPR, TSPAN3, TUBB6, VDAC3, VIM, YBX1, YEATS4

Column: main.nxml--CTCF
Genes (133): ACAT1, ADNP, ANKRD11, ANKRD17, ANP32A, ATF7IP, ATP5PF, ATXN2L, BAZ1B, BPTF, BZW1, CCND2, CCNI, CDC123, CDK6, CDV3, CLINT1, CNN2, CNOT1, COPZ2, CPD, CRTAP, CTCF, CTDNEP1, CTDSP1, CUL1, CUX1, CXXC1, DDB1, DNAJC10, DNAJC7, DNMT3A, DNTTIP2, EIF3G, EIF4A3, EIF4G3, ELK3, ERBIN, ESF1, EXT2, FAM120A, FAM193A, GALNT1, GINS4, GNG12, GNG5, GOLGA7, GPBP1, GSK3A, GTF2B, GTPBP4, H1-0, HDGF, HIC1, HIPK2, HMGN1, HNRNPA3, HNRNPH2, HNRNPLL, HNRNPUL1, ILK, KLHDC2, KLHL9, KMT5A, KRCC1, LARP4B, LASP1, LIX1L, LSM12, MAP4, MAP7D1, MAPK1IP1L, MAPKAP1, MAPRE1, MAPRE2, MIDN, MRFAP1, MTDH, MTREX, MTSS2, NDUFS2, NONO, NUCKS1, OCIAD1, PABPN1, PAFAH1B2, PAPOLA, PCM1, PDCD5, PDHB, PDS5A, PICALM, PITPNA, POLR2M, PPP1CA, PSMA7, PSMC2, PSMD1, PTBP3, PTCH1, PTOV1, PUM2, RAD21, RAP1A, RBBP6, RERE, RRP1, SHOC2, SKAP2, SLK, SMARCA4, SMARCE1, SMO, SNAI2, SNX4, SP1, SPIN1, SUCLG2, SYNCRIP, TCEA1, THOC7, UBE2E3, UBE2I, UBE2V1, UBE4B, USP47, UTP3, VCP, WAPL, WDR26, YWHAB, ZC3H15, ZMYND11

Column: main.nxml--MAX
Genes (176): ACAA2, ACO2, ACTN4, ADD1, ADIPOR1, AHCYL1, AKAP12, ANO6, AP2B1, ARF4, ARHGAP1, ARHGDIA, ARL8B, ASAH1, ATL3, ATP1A1, ATP1B3, ATP2A2, ATP6AP1, ATP6V0D1, ATP6V0E1, ATP6V1A, BAG1, BAG6, BCAP31, BRD7, CALM1, CAPNS1, CAST, CCDC47, CCNDBP1, CCNT1, CD164, CD47, CHMP2A, CHTOP, CIRSR, CLIP1, CLN5, COPA, COPE, COPG1, CR1L, CRIPT, CSNK1G2, CTDSP2, CTNNB1, CTSA, CTSB, CTSD, CUTA, DAP, DAZAP2, DCTN4, DCTN6, DDOST, DEGS1, DHRS1, DNAJA1, DNAJB11, DPP8, EGLN1, EIF4EBP2, EIF4ENIF1, ELK4, ELOVL5, EMC3, EMC4, EMC7, EP300, ERGIC3, ERP29, ESYT1, ETFA, FADS1, FAM114A1, FBXO22, GANAB, GOLGA4, GORASP2, GRN, HADHA, HADHB, HAX1, HDLBP, HECTD1, HIPK1, HNRNPUL2, HSP90B1, IFITM2, IFT20, IQGAP1, IRF2BP2, ITFG1, JAGN1, KCMF1, KDELR2, KIF1B, KLF6, KMT2E, LAMP1, LAMTOR5, LGALS9, LIMA1, LIMS1, LMAN1, MAPK3, MAT2A, MAX, MEF2A, MLF2, MYL12A, NBR1, NCOA4, NCSTN, NDFIP1, NFE2L1, NFIX, NISCH, PDIA4, PDZD11, PHLDA1, PLXNB2, PPP2R1A, PPT1, PSMC5, PTPRS, RAB9A, RANBP9, RAP2A, RCN1, REEP5, RHOB, RNH1, RTN3, S100A11, SAR1A, SAR1B, SERINC1, SIRT2, SLC71A1, SMDT1, SNAPIN, SRPRA, STAU1, STT3A, STT3B, STX4, STX5, SWI5, TAGLN2, TAOK1, TCF25, TECR, TLN1, TM9SF2, TMBIM6, TMED10, TMED2, TMOD3, TOR1AIP2, TRAPPC6B, TUBB4B, TXNDC5, UBR5, UBXN4, UGP2, USP16, USP8, VGLL4, VPS25, VPS28, YWHAG, ZMIZ1, ZNF106, ZYX
